Gene lists read by software from the paper's tables and supplementary files (Rummagene). Names were converted to human gene symbols, whatever the organism studied; row order is not kept.

Genes (9): MT-ATP6, MT-ATP8, MT-CO1, MT-CO2, MT-CO3, MT-CYB, MT-ND1, MT-ND2, MT-ND4
Column: fphys-08-00816.nxml--Region
Caption: 2017, differential expression of mitochondrial mRNA was not observed between PeM and BPR (Table **4**)  Comparison of differential expression of mitosRNA and mRNA in gene regions of mitochondrial genome in PeM breast muscle (N = 6) compared to BPR (N = 6)ATP6CYTBND2ND4ND1ATP8ND5COX1COX3ND4LCOX2ND3ND6

Genes (7): MT-ATP8, MT-CO1, MT-CO2, MT-CO3, MT-CYB, MT-ND1, MT-ND4
Column: fphys-08-00816.nxml--Unnamed_5

Genes (13): MT-ATP6, MT-ATP8, MT-CO1, MT-CO2, MT-CO3, MT-CYB, MT-ND1, MT-ND2, MT-ND3, MT-ND4, MT-ND4L, MT-ND5, MT-ND6
Column: fphys-08-00816.nxml--Gene_Region

Paper: PMC5655574
